Paper: PMC9463182
Source: Rummagene, which extracts columns of genes from supplementary tables. Genes are given as human symbols even where the study used another organism, and not in the table's order.

Column: mmc5.xlsx-TargetScan-Target_gene
Caption: Tables S4. The potential target genes of miR-665 predicted by TargetScan and miRDB
Genes (493): ABCA9 ABCB8 ABHD4 ACACB ACP7 ACTR5 ADAM11 ADCYAP1R1 ADGRG1 AGAP2 AGO1 AJAP1 AKT3 ALG8 ALG9 AMOT ANKRD13C ANKRD52 APOC4 APOLD1 AQP2 AQR AREL1 ARFGEF3 ARHGAP1 ARHGAP9 ARL4A ARMC7 ARPC4 ARPC4-TTLL3 ASB11 ASB6 ATG13 ATG2A ATP8A2 ATXN1L ATXN7L3 B3GNT7 B4GALNT1 BABAM2 BBC3 BCAM BNC2 BORA BSCL2 BSND BTBD19 BTN2A1 BTN2A2 BTN3A1 BTN3A2 C11orf68 C1RL C1orf21 C1orf35 C3orf38 C3orf70 C6orf62 CABP7 CACNB3 CACNG8 CALR CAPN5 CARHSP1 CBFA2T2 CBX5 CCAR2 CCDC171 CCDC180 CCDC74A CCDC85C CCDC92 CCM2L CD2BP2 CD34 CDC25A CDC42SE1 CDC5L CDKN2B CDX2 CEP57L1 CEP72 CHIC2 CHKB CHMP4C CHST3 CHURC1 CMC1 CNNM1 CNPY3 CNTNAP1 COL9A2 COPS7B CORO2B CRIM1 CRTC1 CSNK1G1 CTNNBL1 CXCR5 CYTH3 DBNL DCAF11 DCTN3 DDHD1 DDX11 DDX49 DEDD DGKG DIAPH1 DLG5 DLGAP3 DLK1 DLX3 DMRTA1 DNMT3A DOK6 DPF2 DRAM1 DRAXIN DUSP16 DUSP4 ECE2 EEIG1 EFNB1 EHD3 EHF ELN EMC10 ENO2 ENPP6 EPOR ESRRG EXOSC2 EXT1 FADS3 FBN3 FBRS FBXL19 FBXO41 FBXO47 FCGRT FGF2 FGF9 FGFR1 FHIP2B FICD FNDC5 FOSL2 FRMD3 FXYD7 FZD5 GABRE GAN GDA GDAP1L1 GDPD5 GGA1 GKN2 GLIPR2 GLP1R GNG2 GNL3L GPLD1 GPX3 GRIK3 GRIN2B GRM4 GSX2 HABP4 HAO1 HAP1 HECTD4 HEMK1 HEYL HM13 HMGA1 HMGB1 HMGB3 HOXB5 HS6ST1 IGF2 IGFN1 IKBKE IL10RA IL1RAPL1 IL7R IMPDH1 INSIG1 IPPK ISY1 ITPA JPH4 KAT6A KCNB1 KCNJ1 KCNN3 KDM5C KDR KHNYN KIAA1614 KIF21B KIF6 KIRREL1 KLHDC3 KREMEN1 LASP1 LCMT2 LDLRAD2 LGI4 LIF LIN52 LITAF LIX1L LRCH3 LRCH4 LRRC75A LSM5 LSP1 LUZP1 LYPD5 MAFG MALL MANBAL MAPK4 MAPK8IP3 MCRS1 MED28 MED29 MEF2A MEF2D METAP2 METTL22 MEX3A MFHAS1 MGA MGAT1 MGAT5 MIGA2 MINDY2 MLEC MLLT1 MLLT6 MMP24 MOCS1 MORC2 MPST MPV17 MRPL17 MRPL4 MRPS35 MTFR1L MTSS2 MTURN MUC19 MYH11 MYO10 MYO18A NAV1 NECTIN1 NEDD8 NEURL1B NFATC4 NFE2L1 NHSL2 NIPBL NIT1 NKIRAS2 NKX3-2 NLK NLRC5 NME7 NNAT NODAL NPTXR NRGN NSD1 NSG2 NT5C1A NTMT1 NXF1 NXN OARD1 OCEL1 OCSTAMP OGT ONECUT2 OPCML ORMDL3 OTUD7B OVOL1 P2RY2 P3H4 PACS1 PADI3 PAFAH1B2 PAG1 PALM PAN2 PAOX PARP16 PARVA PCDHB16 PCYT1B PDE7A PDGFRB PDPK1 PEX6 PGAP2 PGPEP1 PHC2 PHF1 PIGV PKNOX2 PLAGL2 PLEKHG1 PLEKHM1 PLEKHO2 PLPP3 POLE POLR3H POU2F1 PPM1N PPP1R12B PPP1R8 PPP1R9A PPP2R2A PRELP PRICKLE2 PRR13 PRR14L PRR15L PRR19 PRR3 PRSS8 PSMD11 PSMF1 PTGES3L PTPRB RAB26 RAB3B RADIL RARB RASGEF1B RASSF5 RASSF7 RBPJL RDH8 RELT RGP1 RIMKLB RIMS4 RLIM RMND5B RNASE13 RNF157 RPRD2 RPS6KA3 RTN2 SACK1F SAP30BP SDC1 SEMA3G SEMA4A SENP5 SEPTIN3 SETBP1 SETD7 SF1 SFMBT1 SH2D2A SH2D4B SHC1 SHH SLAMF6 SLC17A7 SLC23A2 SLC25A33 SLC29A1 SLC30A2 SLC30A6 SLC31A1 SLC37A3 SLC46A1 SMAD7 SMG6 SMYD1 SNX21 SOCS7 SORD SOST SOX17 SPMIP8 SPRED1 SRCAP SRCIN1 SREK1IP1 SRF SRGAP2 SRPRB SRRM3 SRSF10 ST3GAL3 ST8SIA2 STARD9 STAT3 STK4 STX1B STX3 STX4 SUMO1 SURF4 SUSD6 SV2A SV2C SVEP1 SVOP SYNGR2 SYT2 SZRD1 TAF5L TAFA1 TBC1D10B TBC1D10C TBC1D15 TBC1D16 TENT4B TERT TET3 TGFB3 TGFBR1 TGFBR2 THRA THRB TIMM10B TIMM13 TIMM22 TIMP3 TIMP4 TM9SF4 TMED9 TMEM115 TMEM129 TMEM170A TMEM185B TMEM242 TMEM259 TMEM41A TMEM86A TMPRSS5 TNFRSF13C TOM1 TOMM40L TOR2A TP53I11 TPT1 TRIM41 TRIM44 TRIM66 TRIM8 TRMT61A TSKU TXNL1 UBE2Q1 UNC5B UQCC1 UQCC2 USP49 VANGL2 VPS4A VPS53 VWA7 WDR91 WNT2B WNT8B WRAP73 WTIP XYLT1 YBX2 ZBTB7A ZBTB7B ZCCHC24 ZNF10 ZNF280C ZNF366 ZNF445 ZNF512B ZNF609 ZNF618 ZNF646 ZNF652 ZNF710 ZNF740 ZNF787

Column: mmc5.xlsx-miRDB-Target_Rank
Caption: Tables S4. The potential target genes of miR-665 predicted by TargetScan and miRDB
Genes (898): AAK1 AASDH ABCC11 ABCC3 ABHD4 ABRAXAS2 ACOT1 ACOT2 ACOT4 ACVR1B ADAM11 ADAM19 ADAM23 ADAMTS8 ADCYAP1R1 ADH6 ADPRHL1 AFG2A AGFG2 AGO4 AGPAT3 AGXT AHCYL2 AIG1 AJAP1 AKAP13 AKAP19 AKT3 ALDH3B1 ALDOC ALG8 ALKBH5 AMOTL1 ANGPT4 ANKRD13C ANKRD33B AP1M1 APBB1 APBB2 APLP2 AQP6 AREL1 ARGFX ARHGEF28 ARHGEF4 ARHGEF5 ARMC10 ARPIN ARRB1 ARSB ASB11 ASB13 ASPNAT ASTN2 ATG13 ATOSA ATP2A3 ATP2B2 ATP2B4 ATP8A2 ATP8B2 ATRX ATXN7L3B B3GNT7 B4GALNT1 BATF2 BBC3 BCAM BCCIP BCR BEAN1 BICD2 BLCAP BLOC1S3 BRD3 BSPRY BTN2A2 BTN3A1 BTN3A2 BTN3A3 BUB1B-PAK6 C14orf132 C15orf40 C19orf44 C19orf47 C1RL C1orf21 C1orf52 C3orf70 C4orf36 C5orf63 C6orf62 CA12 CA13 CABP5 CABP7 CACNB3 CACNG8 CACUL1 CALHM3 CALML3 CAMSAP2 CAPN15 CAPN5 CAPRIN1 CARHSP1 CARNMT1 CASKIN2 CASP10 CASP9 CASTOR2 CCDC106 CCDC32 CCDC50 CCDC57 CCL22 CD200R1 CD276 CD300C CD300LB CD4 CD47 CD83 CDC25A CDC42EP3 CDC42SE1 CDC42SE2 CDCP1 CDH18 CDK14 CDKAL1 CDKN1A CDR2L CENPO CEP170B CEP97 CERK CERS3 CERS6 CERT1 CFAP263 CFAP53 CFAP97 CFLAR CGNL1 CHD1L CHD3 CHID1 CHKB CHST3 CHTF8 CHURC1 CILP CLCN6 CLDN11 CLDN19 CLK2 CLPTM1 CMKLR1 CNNM4 CNP CNR2 CNTN2 COA3 COA8 COL3A1 COPS7B CORO2B CPN2 CPNE8 CREB3L1 CRIM1 CRNKL1 CRTC1 CRYBG3 CUX1 CYB561A3 CYB5D1 CYFIP2 CYP2W1 CYTH3 CZIB DAAM2 DACH1 DAW1 DAZAP2 DCTN5 DDX21 DDX3X DDX3Y DEDD2 DEGS1 DEPDC5 DERL3 DFFB DIAPH1 DIAPH3 DLG5 DLX3 DMWD DNAAF4 DNAJB1 DNAJB9 DNAJC13 DNALI1 DOK6 DPF2 DPP6 DPPA4 DPT DPY30 DPYSL5 DRC8 DSTYK DTL DTWD2 DUOXA1 DUSP4 DUX4 DVL3 EARS2 EDEM1 EEIG1 EFHC1 EFHD1 EHF EIF4EBP2 EIF4ENIF1 ELAPOR1 ELAVL1 ELAVL2 ELN EMC8 ENO2 ENOX2 EPG5 EPHB2 ESRRG EVI5L EVL EXT1 FABP2 FAM131B FAM167A FAM227A FAM53C FAM78B FBXL18 FBXO31 FBXO41 FBXW10B FBXW2 FBXW4 FCRL5 FCSK FER FGF11 FGF9 FHIP2B FKBP4 FKBP5 FLOT2 FNBP1L FNDC5 FSD2 FYCO1 FZD3 FZD5 FZR1 G6PC2 GABRB3 GABRE GDAP1L1 GEMIN7 GFI1B GFRA2 GGCX GJA3 GJA5 GJB4 GLIPR2 GLIS3 GLT8D1 GLYAT GNAO1 GNB4 GNL1 GNL3L GORASP1 GOSR2 GP5 GPAM GPATCH2L GPM6B GPR156 GPR161 GPR4 GPSM1 GPSM2 GRAMD4 GREM1 GRHL2 GRIK3 GRIN2B GRM2 GRM8 GSTA1 GTF2IRD2 GTF2IRD2B GUCD1 HABP4 HAPLN3 HAUS4 HAUS5 HCAR2 HCAR3 HCK HECTD4 HELB HERPUD1 HEYL HID1 HIPK1 HIPK2 HIVEP2 HNRNPH3 HOXB5 HOXB6 HP1BP3 HPSE HSD3B7 HSPB6 HTT IFFO2 IFITM10 IFNLR1 IFT56 IGFN1 IKBKE IKZF1 ILDR2 ILF2 ING3 INO80D INPPL1 INSIG1 IRF4 IRGQ ISLR ISX JADE2 JPH1 JPH4 KATNIP KBTBD13 KBTBD2 KCNB1 KCNE4 KCNJ6 KCNN3 KCNQ3 KCNQ4 KCTD1 KDELR1 KDM3B KDM5C KDM5D KDR KHNYN KIAA1549L KIAA1755 KIF21B KLC3 KLF1 KLF13 KLF2 KLF7 KLHDC3 KLHL21 KLK5 KRT36 KSR1 KSR2 LAPTM4B LASP1 LAT2 LCE1C LDLRAD2 LDLRAP1 LIX1L LMNB2 LMOD1 LRPAP1 LRRN2 LRTM2 LSG1 LSP1 LTK LURAP1 LUZP1 LYPLA2 LZTR1 LZTS1 LZTS2 M6PR MAB21L3 MACIR MAGI1 MAP3K8 MAPK8IP2 MAPK9 MAX MCFD2 MCRS1 MDC1 MDM4 MED31 MEF2A MEGF6 MEGF8 MET MEX3A MICALL1 MIF4GD MINAR1 MLEC MLF2 MLLT1 MLLT10 MLLT6 MMAB MMP24 MNT MOB3A MOCS1 MRPL17 MRPL49 MRPS11 MRTFA MRTO4 MSL2 MTCL2 MTFR1L MTMR4 MTMR7 MTSS2 MXD3 MXRA8 MYD88 MYH11 MYO10 MYO7B NAA40 NACC1 NAT9 NAV1 NCAPH2 NDFIP1 NDOR1 NECTIN1 NEK6 NEK8 NFATC4 NFIB NFYA NHLH1 NIPBL NISCH NKD1 NKIRAS2 NKX3-2 NLK NME7 NNAT NOD2 NOS1 NPAS2 NR3C2 NR4A1 NR4A3 NR5A1 NR5A2 NSFL1C NT5DC3 NTF4 NUAK1 NUCB1 OCEL1 OCSTAMP OLFM1 ONECUT2 OOSP2 OPA3 OR9Q1 ORAI2 OSBPL3 OTX2 OVOL1 OXTR P2RY2 P3H4 PACS1 PAG1 PAK6 PALM PAN2 PARP16 PARVA PATE2 PAX3 PAX9 PBXIP1 PDE7A PDGFRB PDK3 PDLIM7 PDP2 PDPK1 PFKFB2 PGPEP1 PHAF1 PHC2 PHETA1 PHETA2 PHEX PHF1 PHF14 PHF24 PHF8 PHLDB1 PIGR PIM2 PIP5K1A PIP5K1C PITPNM3 PKNOX2 PLA2G2F PLAGL2 PLB1 PLCB2 PLCXD1 PLEKHB1 PLEKHG2 PLEKHG4B PLEKHM2 PLEKHM3 PLXNA4 PLXNB1 PML PNPLA1 PNPLA2 POLR2C POLR2J3 POLR3H POR POU2F1 POU2F3 PPARA PPHLN1 PPME1 PPP1R13L PPP1R16B PPP1R3E PPP2R2A PPP4R1 PPP4R3B PRELP PRICKLE2 PRIMA1 PRKAR1B PRKN PRMT2 PRR13 PRR14L PRR15L PRR29 PRR3 PRRG1 PRRX2 PRSS16 PRSS8 PSMD11 PSMF1 PTBP3 PTPN14 PTPRO RAB29 RAB37 RAB39B RAB3B RAB5A RAB7B RAD51B RALA RANBP6 RAP1GAP2 RAP2A RASGEF1B RASSF7 RBM15B RBM27 RBM4 RBMS2 RCAN2 RD3 RDH16 RERE RFT1 RFX4 RGL3 RGS17 RGS19 RHBDF2 RHOD RIMKLB RIMS3 RIMS4 RIT1 RLBP1 RMP64 RNF180 RNF185 RNF212 RNF24 RNF5 RPAP1 RPS6KA3 RPUSD1 RTN2 RUNX3 S100A2 SAMD5 SARM1 SATL1 SCAI SCAMP5 SCN1B SCNN1B SCUBE3 SDC1 SEC31A SELPLG SEMA3G SEMA4A SEMA4B SEMA4C SEMA4G SERF1A SERF1B SERTM1 SESN2 SF3B3 SFTPB SGCA SGSM1 SH2D1B SH2D4B SH2D5 SHANK2 SHC1 SHC2 SHC3 SHF SHISAL1 SHLD2 SHPK SIM2 SIRT3 SIX3 SLA2 SLC13A5 SLC1A2 SLC22A5 SLC23A2 SLC24A4 SLC25A13 SLC25A23 SLC25A28 SLC25A29 SLC25A35 SLC25A42 SLC30A7 SLC31A2 SLC35B2 SLC35D1 SLC35F2 SLC35F6 SLC37A3 SLC38A12 SLC38A3 SLC39A3 SLC46A1 SLC4A8 SLC51B SLC6A11 SLC6A12 SLC6A16 SLC6A17 SLC7A14 SMAD7 SMARCD2 SMC1A SMG7 SMIM21 SMUG1 SMYD1 SNPH SNX11 SNX20 SNX21 SNX22 SNX27 SNX33 SOAT1 SOCS7 SOFU1 SORL1 SOX17 SOX30 SPATA6 SPC24 SPCS2 SPMIP1 SPN SPOCK2 SPRED1 SPSB4 SPTLC2 SRCIN1 SRF SRGAP2 SRL SRP14 SSR2 SSTR3 SSTR5 ST3GAL3 ST6GALNAC6 STAG3 STARD3 STAT2 STAT3 STAT5A STIMATE STK11IP STK35 STMN2 STN1 STUM STX3 SUMO1 SURF4 SUSD6 SV2C SYN1 SYS1 SYT2 TAC3 TACR1 TAF5L TAFA1 TAL1 TBC1D13 TBC1D16 TBC1D22B TBC1D9B TBKBP1 TCP10L TCP11 TECPR2 TENM3 TENT4B TENT5A TET2 TET3 TGFB3 TGFBR1 TGFBR2 THUMPD3 TICRR TIMM13 TIMP3 TLK1 TLN2 TMBIM1 TMED3 TMED9 TMEM129 TMEM242 TMEM268 TMEM86A TMEM9 TMPPE TMPRSS2 TNFRSF10C TNFSF11 TNRC6B TNS1 TOGARAM2 TOP3A TOR1AIP2 TOR4A TP53I11 TP53INP2 TPPP TRABD TRAPPC9 TREM1 TREM2 TRIM10 TRIM48 TRIM66 TRIM8 TRIOBP TRMT5 TRMT61A TSC22D1 TSPAN11 TSPAN4 TSTD2 TTC39C TTLL11 TXNDC12 TXNIP TXNL1 TXNRD2 TYSND1 UBAC2 UBE2Q1 UBOX5 UBQLN4 UGDH UNC119B UNC13D UNC5B UPP2 UPRT UQCC1 UQCC2 USB1 USF3 USP24 USP49 USP9X UVRAG UVSSA VAV2 VGLL4 VOPP1 VPREB1 VPS4A VPS53 VSIG4 WAC WDR48 WDR55 WNK2 WNT2 WWP2 XPO7 XTBD1 YAP1 YBX2 YPEL2 YTHDF3 ZBTB39 ZBTB42 ZBTB7C ZC3H12C ZC3H12D ZCCHC17 ZCCHC2 ZDHHC9 ZER1 ZFP41 ZFP90 ZFYVE1 ZNF10 ZNF250 ZNF260 ZNF326 ZNF423 ZNF473 ZNF497 ZNF507 ZNF512B ZNF527 ZNF554 ZNF587 ZNF609 ZNF618 ZNF619 ZNF639 ZNF665 ZNF704 ZNF710 ZNHIT3 ZNRF1
